Paper: PMC10813360
Gene lists read by software from the paper's tables and supplementary files (Rummagene). Names were converted to human gene symbols, whatever the organism studied; row order is not kept.

Column: biomedicines-12-00238.nxml-Table_1-Targeted_Gene
Genes (7): FAT1 CHAF1A PIN1 PDPN GLI1 RGS4 ATG5

Column: biomedicines-12-00238.nxml-Table_2-Targeted_Gene
Genes (13): GFAP MAP4K4 CHCHD2 CD274 TP53 ASH2L SMARCA4 RGS4 CDK7 PIK3CD THBS1 SRSF3 NRP2

Column: biomedicines-12-00238.nxml-Table_3-Targeted_Gene
Genes (6): ANGPT2 SPP1 AIM2 CISH PDPN DDX39B

Column: biomedicines-12-00238.nxml-Table_4-Targeted_Gene
Genes (5): MGMT GSS HPRT1 MUC1 ALDH1A3
